Paper: PMC13501280
Gene lists read by software from the paper's tables and supplementary files (Rummagene). Names were converted to human gene symbols, whatever the organism studied; row order is not kept.

Column: btag448_supplementary_data.pdf-3-Seq2Symm
Genes (11): C2, C3, C4A, C5, C6, C9, DIO2, FUT1, MAB21L3, TBXT, USE1
